Paper: PMC12861156
Source: Rummagene, which extracts columns of genes from supplementary tables. Genes are given as human symbols even where the study used another organism, and not in the table's order.

Column: mmc1.xlsx-table_s1_V2-Gene
Genes (923): AARS1, ABCA1, ABCA8, ABCB4, ABCF3, ABO, ACE, ACO1, ACOT1, ACSM1, ACTN1, ACTR1B, ACTR3C, ACVR2A, ACVRL1, ADAMTS3, ADD1, ADGRF4, ADH1B, ADH5, ADRA2B, AFF3, AGBL2, AGTR1, AIF1, AKR1B15, AKR7A3, AKT1, AKTIP, ALG9, ALLC, AMPD3, ANAPC1, ANG, ANKFY1, ANKRD13A, ANKRD36, AP3S2, AP4M1, AP5B1, APOM, AQP5, ARC, ARF1, ARFGAP3, ARG1, ARHGAP1, ARHGAP15, ARHGAP25, ARHGAP42, ARHGEF10L, ARHGEF12, ARHGEF3, ARID4A, ARID5B, ARL6IP6, ARLN, ARNT, ARVCF, ASGR1, ASPRV1, ATAD1, ATAD5, ATF6B, ATF7IP2, ATP2A1, ATP5MC1, ATP6V1C2, ATXN1, B3GALT2, BACE2, BAG3, BAG5, BAG6, BAIAP3, BANK1, BCAR1, BDH2, BEND7, BICC1, BLTP3A, BMP4, BMP8A, BRMS1, C12orf76, C15orf62, C18orf32, C1GALT1, C1QTNF4, C4A, C4B, C6orf47, C9orf72, CABIN1, CACNB2, CADM4, CALB1, CAPN7, CASD1, CBFB, CCDC12, CCDC157, CCDC186, CCDC24, CCDC30, CCDC90B, CCDC92, CCHCR1, CCND2, CCNE2, CCT6A, CD52, CD68, CDC123, CDC16, CDC25A, CDC42SE1, CDH24, CDIPT, CDK3, CDKN1B, CDKN2B, CDKN3, CELSR2, CEMIP, CENPW, CEP170, CEP68, CEP70, CEP95, CERT1, CFAP119, CFAP45, CFAP68, CFDP1, CHCHD4, CHD1L, CHD3, CHD4, CHD6, CHMP4B, CHRNB1, CIB2, CKAP4, CKB, CLEC18A, CLEC18C, CLN3, CLN8, CLOCK, CNOT2, COA8, COBLL1, COCH, COG5, COLGALT2, COPZ1, COQ10B, CORO1C, CORO6, COX5A, CPEB3, CPEB4, CPLANE2, CPSF4, CPT1C, CRAT, CREBRF, CRHR1, CRIP3, CRIPT, CRK, CRLF3, CSE1L, CSK, CTSA, CTSB, CTSK, CUL2, CWF19L1, CWF19L2, CYBRD1, CYFIP2, CYP21A2, DAGLB, DBR1, DCAF16, DCAF7, DCK, DCUN1D3, DDHD2, DDR1, DDT, DDTL, DDX42, DDX5, DDX59, DECR1, DENND10, DENND2B, DENND4B, DESI1, DGKQ, DHDDS, DHX38, DIPK1C, DNAJC18, DNAJC5, DNTTIP1, DOC2A, DOCK7, DOCK8, DPY19L3, DRC3, DUSP13B, DYNLRB1, E2F3, EFR3B, EGFLAM, EHMT2, EI24, EIF2B2, EIF2S2, EIF3A, EIF3K, ELOVL7, ELP5, EMC2, EMSY, ENHO, ENSA, ENTPD5, EP400, EPHA2, ERAL1, ERAP2, ERBB2, ERBB3, ERI1, ERI2, ERMAP, ERO1B, ERP29, ESYT3, EVI5, EVI5L, F12, FAIM, FAM171B, FAM180B, FAM193A, FAM193B, FAM222B, FAM234A, FAM47E, FAM89B, FARSA, FASTKD5, FBF1, FBXL20, FBXL22, FBXO38, FBXO42, FBXW12, FBXW7, FCHO1, FDFT1, FDXACB1, FES, FGF11, FHIP1A, FHL5, FLOT2, FLT1, FMNL3, FNBP1, FNBP4, FRAT2, FYTTD1, GABBR1, GAL3ST4, GBA2, GCDH, GCHFR, GCM2, GEN1, GFPT1, GGT5, GIGYF1, GIGYF2, GIT1, GLRX2, GLT8D1, GNGT2, GNL3, GNRHR, GOLGA6L4, GOLGA7, GORAB, GOSR2, GPC2, GPSM1, GRINA, GRN, GRPEL1, GSTM4, GSTT1, GSTT2B, GTF2B, GUCY1A1, H1-10, H2BC10, H2BC11, H2BC12, H2BC4, H3C6, H4C8, HAUS4, HAUS6, HBEGF, HBP1, HDHD3, HEATR1, HERPUD2, HEXIM1, HEY2, HLA-B, HLA-DQA1, HLA-DQB1, HLA-DRB1, HM13, HMBS, HPR, HSD3B7, HSF2BP, HSPA12A, HSPA1L, HTR4, HTT, IDUA, IGL, IL12RB1, IL20RB, IL27, ILF3, ILRUN, INA, ING1, INKA1, INO80E, INPP5E, IPO9, IQCH, IQSEC3, IRF1, ITPKA, ITPR1, JMJD7, KANK2, KANSL1, KAT2B, KAT8, KCNJ11, KCNK17, KCNT1, KCTD15, KDM6B, KIAA0040, KIF14, KIF26A, KIF5B, KLHL12, KLHL42, KLHL8, KPNA2, KREMEN1, LAMB3, LAMC1, LAYN, LDB3, LDLR, LETMD1, LGSN, LIPA, LIPC, LITAF, LMAN1, LMAN2, LMOD1, LNPEP, LOC400499, LOXL1, LOXL4, LPA, LPAR5, LPIN3, LRCH1, LRP1B, LRRC37A, LRRC37A2, LRRC41, LRRC53, LRRC66, LRRC69, LTAP1, LTBP3, LY6E, LY6G6C, LYRM1, LZTR1, MACF1, MAGI3, MAK, MAMSTR, MANBA, MANEAL, MAPK9, MAPKAP1, MAPKAPK5, MAPRE3, MARK3, MAS1, MC4R, MCC, MCL1, MCRS1, MDH1, MDM4, MED23, MED27, MED8, METTL15, METTL23, METTL8, MFHAS1, MGAT3, MGAT5B, MICB, MIF, MLH3, MLX, MMAB, MOB1B, MON1A, MPDU1, MPL, MPV17L2, MRFAP1, MRPL35, MRTO4, MSANTD4, MST1, MST1R, MTCH2, MTPAP, MTRF1, MXI1, MYBPC3, MYNN, MYO19, MYO1F, MYO9B, N4BP2L2, NAA16, NAA38, NAIP, NAT2, NBN, NCF1, NCOR2, NDST2, NDUFAF1, NDUFAF6, NEGR1, NEK4, NEK9, NIPAL4, NIPSNAP2, NIT2, NKAPL, NKX6-3, NME6, NME7, NMT1, NOB1, NOL3, NOTCH2, NOTCH4, NOX4, NPC1, NPEPPS, NPIPB2, NPIPB7, NPIPB9, NQO1, NR1H3, NRBF2, NRBP1, NRIP1, NSD1, NTN5, NUPR1, NUS1, NUSAP1, OAF, OCLN, ODF2L, OIP5, ONECUT1, OPRL1, OSBPL2, OSER1, OSGIN2, PABPC4, PACSIN2, PAFAH1B3, PAFAH2, PARP10, PBRM1, PBX3, PCDHGA2, PCDHGA3, PCDHGC3, PCNX1, PCSK7, PDGFD, PDLIM7, PEX13, PFKM, PFN4, PGAP3, PGBD1, PHACTR4, PHB1, PHETA1, PHF13, PHF23, PHKG2, PIAS4, PIGF, PINX1, PKD2L1, PLA2G4B, PLAUR, PLCL1, PLEKHA1, PLEKHA7, PLEKHG1, PLPP5, PLXNC1, PLXND1, PNMT, PODXL, POFUT4, POLG2, POLR1A, POLR1E, POLR2C, POM121C, POU1F1, PPP1R13B, PPP1R3B, PPP2R2B, PPP2R3A, PPT2, PRADC1, PRAM1, PRC1, PRELID1, PRKCE, PRKCZ, PRKD2, PRKD3, PRMT6, PROCA1, PRPF40A, PRPH2, PRR12, PRSS53, PRXL2A, PSG1, PSMC3IP, PSMD13, PSMD4, PSRC1, PTGR3, PTK2, PTK2B, PTK7, PTPA, PTPMT1, PTPN12, PTPN22, PTPRN, RAB11B, RAB23, RAB24, RAB27B, RAB5C, RABGAP1, RABGGTA, RAD50, RALY, RAMP1, RAPSN, RASIP1, RBL2, RBM6, RBPMS2, RC3H2, RDH10, REEP2, REEP3, RELA, RERE, REST, RETSAT, REV3L, REXO1, RFTN2, RFWD3, RGL2, RGL3, RGP1, RGS17, RGS19, RIC8A, RIN1, RMC1, RMDN3, RNF114, RNF123, RNF146, RNF2, RNF215, RNF34, RNF40, RNF43, RNF5, RO60, ROGDI, ROR1, RORA, RP1L1, RPL13, RPL13A, RPRD1B, RPS26, RPS6KA1, RRP15, RRP1B, RSPO3, RYBP, RYK, S100P, S100PBP, SAMD10, SANBR, SAP130, SAV1, SAYSD1, SBF2, SCAPER, SCMH1, SDCCAG8, SDK2, SEC16A, SEMA6C, SENP3, SENP6, SERPINE2, SF3A1, SFMBT1, SFRP1, SFXN4, SGCB, SH2B1, SH3BGRL3, SHROOM3, SIDT2, SIK2, SIPA1, SIRT3, SKA2, SKI, SKIC2, SLC12A3, SLC17A1, SLC17A3, SLC22A1, SLC22A3, SLC22A4, SLC22A5, SLC29A2, SLC29A3, SLC2A11, SLC2A12, SLC2A4, SLC2A4RG, SLC35G5, SLC35G6, SLC39A1, SLC39A10, SLC40A1, SLC49A4, SLC5A11, SLC68A1, SLC6A9, SLC75A1, SMAD3, SMAD4, SMARCD2, SMC6, SMG8, SMIM1, SNIP1, SNRPC, SNX16, SNX24, SNX31, SORT1, SOX15, SOX6, SOX7, SP1, SPATA18, SPATA24, SPATA33, SPATC1, SPCS1, SPDYE5, SPINK8, SPPL2C, SPRYD4, SREBF1, SRF, SRP14, SRP19, SRPRA, SSH1, ST3GAL3, ST3GAL5, ST6GAL2, STAC3, STARD10, STAT2, STIMATE, STMN1, STN1, SUCO, SULT1A1, SUOX, SWT1, SYCP2L, SYN2, SZRD1, TADA2B, TAGLN2, TAP2, TAPBP, TBX2, TCEA2, TCF19, TCF7L1, TCHP, TDRD10, TDRKH, TEX14, TEX15, TEX2, TFCP2, TGM1, THAP8, THNSL2, THOC5, THUMPD1, TIE1, TLCD5, TLE1, TMBIM6, TMED4, TMEM116, TMEM125, TMEM165, TMEM167B, TMEM204, TMEM9B, TNFAIP6, TNFRSF6B, TNFSF12, TNFSF13, TNIP2, TNKS, TNNC2, TNXB, TOM1L2, TOPORS, TP53INP1, TPD52L2, TPM1, TPM3, TRAF3IP3, TRAF4, TRIB2, TRIM11, TRIM31, TRIM32, TRIM37, TRIM38, TRIM4, TRIM65, TRIM73, TRIP11, TRPC4AP, TRPM4, TSHZ1, TSLIG2, TTC12, TTI1, TUFM, TULP1, TULP3, TWF2, TXNL4B, UBA7, UBAP2L, UBE2C, UBE2G1, UBE2Z, UBE3C, UBL3, UBN1, UBOX5, UBQLN1, UBXN2A, UFL1, ULK3, UNC13D, UNC79, UNK, UPF3A, USP14, USP36, USP38, UTP11, UTP25, UTP4, UVRAG, VCL, VDR, VEGFB, VGLL4, VKORC1, VPS11, VPS52, VSNL1, VTI1A, WBP2NL, WDPCP, WDR17, WDR5B, WDR7, WFDC3, WNT2, WNT6, WWP2, XKR6, XPO6, XRN2, YBX3, ZBTB22, ZBTB46, ZBTB6, ZC3H4, ZCCHC7, ZDHHC18, ZFP14, ZFYVE21, ZGPAT, ZHX3, ZKSCAN4, ZNF10, ZNF100, ZNF140, ZNF160, ZNF165, ZNF223, ZNF224, ZNF230, ZNF263, ZNF268, ZNF284, ZNF33B, ZNF341, ZNF347, ZNF415, ZNF429, ZNF430, ZNF470-DT, ZNF493, ZNF512B, ZNF571, ZNF573, ZNF585A, ZNF589, ZNF596, ZNF607, ZNF646, ZNF664, ZNF668, ZNF738, ZNF746, ZNF768, ZNF772, ZNF777, ZNF853, ZNF891, ZNG1A, ZSCAN16, ZSWIM1, ZSWIM2, ZSWIM3, ZZEF1

Column: mmc2.xlsx-table_s2_V2-gene
Genes (551): ABCA1, ABCA8, ACADVL, ACE, ACTN1, ACTR3C, ADH1B, ADRB1, AGBL2, AGER, AGPAT1, AIDA, AIF1, AKR1B15, AKR7A3, AKTIP, ALG9, ALLC, AMPD3, ANAPC1, ANK1, ANKDD1B, ANKRD13A, AP1G1, AP3S2, AP4M1, AP5B1, APOB, ARC, ARF1, ARHGAP1, ARHGAP15, ARHGAP25, ARHGEF12, ARHGEF3, ARID1A, ARID4A, ARL14EP, ARL6IP6, ASGR1, ATP13A1, ATP5MC1, ATP6V1C2, ATP6V1G2, B3GALT2, B9D2, BAG5, BCAR1, BCKDK, BCL3, BMAL1, BMP8A, BMPR1A, BRD2, BRMS1, C12orf76, C15orf40, C15orf62, C1GALT1, C1QTNF4, C22orf31, C4A, C6orf47, C9orf72, CABIN1, CADM4, CAPN7, CAPZA1, CAVIN1, CBFB, CCDC157, CCDC186, CCDC30, CCDC92, CCHCR1, CDC123, CDC16, CDH24, CDK3, CDKAL1, CDKN1B, CDKN2B, CELF3, CELSR2, CEMIP, CENPW, CEP170, CEP68, CEP70, CHD3, CHD4, CHMP4B, CHST8, CKB, CLDN23, CLEC18A, CLN3, CNNM2, COA8, COG5, COL7A1, COLGALT2, CREBRF, CRIPT, CSK, CSNK2B, CTSK, CYFIP2, CYP21A2, CYP46A1, DAGLB, DBR1, DCAF7, DCUN1D4, DDAH2, DDR1, DDX59, DENND10, DENND2B, DENND4B, DHDDS, DHODH, DHX38, DIPK1C, DLD, DNAJC18, DNTTIP1, DOC2A, DOCK8, DRC3, DUSP13B, DXO, EGFLAM, EHBP1L1, EHMT2, EIF2B2, EIF3A, EIF4G1, ELP5, ENHO, EP400, ERAP2, ERI2, ERO1B, EVI5L, F12, FAM180B, FAM193A, FAM234A, FASTKD5, FBF1, FBXL22, FBXO38, FBXO42, FBXW12, FCHO1, FDFT1, FDXACB1, FES, FHL3, FMNL3, FYTTD1, GABBR1, GCHFR, GFPT1, GGCX, GGT5, GIGYF1, GIGYF2, GIT1, GIT2, GLRX2, GNAZ, GNGT2, GNRHR, GPD1, GPSM1, GSDMB, GTF2B, GTF2IRD2, GUCY1A1, H2BC4, H4C8, HAVCR1, HERPUD2, HHIPL2, HIC1, HLA-B, HLA-DOB, HLA-DQA1, HLA-DQB1, HLA-DRA, HLA-DRB1, HMBS, HOXC4, HP, HPCA, HRCT1, HSD17B12, HSD3B7, HSPA1B, HTT, IDNK, IDUA, IL20RB, IL27, ILF3, ILRUN, ING1, INKA1, INO80, INO80E, IPO9, IQCH, IRF1, JAZF1, JMJD7, KANK2, KAT8, KCNJ11, KDM4B, KDM6B, KIF5B, KLC1, KLF16, KLHL35, KLHL42, KLHL8, LAMC1, LAYN, LDLR, LIPC, LNPEP, LOXL1, LOXL4, LPA, LPAR5, LPIN3, LPL, LRCH1, LRP1B, LRRC41, LRRC53, LRRC66, LRRC69, LST1, LY6G6C, MACF1, MAGI3, MAK, MAML2, MAMSTR, MANBA, MANEAL, MAP3K4, MARK3, MAS1, MC4R, MCL1, MCRS1, MED23, MED27, METTL8, MFHAS1, MGA, MICB, MLH3, MLX, MMAB, MOB1B, MON1A, MPDU1, MPST, MPV17L2, MRTO4, MSL2, MST1, MST1R, MTCH2, MYBPC3, MYO19, MYO1F, MYO9B, N4BP2L2, NAIP, NANOS1, NAT2, NBEAL1, NCK1, NCKIPSD, NEGR1, NEK9, NKAPD1, NKAPL, NME6, NMT1, NOTCH2, NOTCH4, NPAT, NPC1, NPIPB7, NRBF2, NRBP1, NRIP1, NSD1, NTN5, NUP160, NUS1, ONECUT1, OSBPL2, PABPC4, PARP10, PBX4, PCDHGA2, PCDHGA3, PCDHGC3, PDE5A, PDLIM7, PGAP3, PHF13, PHF23, PKD2L1, PLA2G4B, PLEKHA1, PLEKHH3, PLPP3, PLXNB1, PODXL, POFUT4, POLR1A, POLR1E, POLR2C, POM121C, POU5F1, PPP1R13B, PPP1R3B, PPP2R3A, PRAM1, PRC1, PRELID1, PRIM2, PRKCE, PRKD3, PROCA1, PRPF40A, PRR33, PRRT1, PRSS3, PRSS53, PSG1, PSMC3, PSMC3IP, PSRC1, PTGR3, PTK2, PTK7, PTPMT1, PTPRN, RAB24, RAB27B, RABEP2, RALY, RAPSN, RASD1, RASIP1, RBL2, RBM6, RC3H2, REEP3, RELA, REST, REXO1, RGL3, RGS17, RGS19, RIC8A, RMC1, RMDN3, RNF114, RNF123, RNF2, RNF5, RO60, ROR1, RP1L1, RPS26, RPS6KA1, RRP15, RRP1B, RSPO3, S100P, S100PBP, SAMD10, SAP130, SARS1, SBF2, SCAMP2, SCD5, SCYL1, SDCCAG8, SDK2, SELENOI, SF3A1, SF3A3, SGCB, SGF29, SH3BGRL3, SHROOM3, SIK2, SIPA1, SKA2, SKI, SLC12A3, SLC17A1, SLC17A3, SLC22A3, SLC26A7, SLC2A12, SLC2A4, SLC2A4RG, SLC35D4, SLC35G2, SLC35G5, SLC39A10, SLC49A4, SLC4A1AP, SLC4A7, SLC9B2, SMAD3, SMG8, SNF8, SNX24, SOX6, SOX7, SP1, SPATA18, SPATC1, SPINK8, SRF, ST3GAL1, ST3GAL3, ST6GAL2, STAC3, STN1, SUCO, SUGP2, SULT1A1, SUOX, SUSD2, SWAP70, SYCP2L, SYN2, SZRD1, TADA2B, TAP1, TAP2, TAPBP, TBX2, TCEA2, TCHP, TDRD1, TDRKH, TEX14, TEX15, TEX2, TGFB1, THAP8, THOC5, TLCD5, TMBIM6, TMED4, TMEM116, TMEM167B, TMEM219, TMEM225B, TNFRSF6B, TNNT3, TNS2, TOPORS, TP53INP1, TPD52L2, TRAF4, TRIB1, TRIB2, TRIM10, TRIM11, TRIM31, TRIM4, TRIM65, TRIM73, TRPC4AP, TSHZ1, TSLIG2, TSPAN14, TSPOAP1, TUFT1, TULP1, TXNL4B, UBC, UBE2G1, UBE2Z, UBE3C, UBL3, UBQLN1, UBXN2B, UFL1, UGT2B17, ULK3, UNC13D, UNK, USP14, UTP11, UTP4, VAMP5, VAMP8, VARS1, VEGFB, VKORC1, VSIG8, VSNL1, VTI1A, WDR17, WDR6, WNT6, WWP2, XKR6, ZBTB46, ZBTB6, ZCCHC7, ZDHHC18, ZGPAT, ZHX3, ZKSCAN4, ZKSCAN5, ZNF100, ZNF160, ZNF224, ZNF268, ZNF347, ZNF415, ZNF430, ZNF512B, ZNF571, ZNF596, ZNF646, ZNF668, ZNF827, ZNF891, ZNRF3, ZSCAN16, ZZEF1

Column: mmc3.xlsx-table_S3_V2-probeID
Genes (54): ACAD10, ACTR3C, AGER, AGPAT1, AP1G1, APEH, ATG9B, BLTP3A, C12orf43, CAMK1D, CAPN7, DHODH, DHX38, EGFL8, ERP29, GMPPB, GOSR2, GPX1, HEXIM1, HP, ILRUN, INKA1, IPO9, KANK2, KCNH2, LPA, LPL, LRRC37A2, MAD1L1, MAPKAPK5, MSL2, MST1, NAA25, NMT1, NOTCH4, NPEPPS, NUDT5, PBX2, PCCB, PDGFC, PPT2, RBM6, RFT1, RNF123, RNF34, RNF5, SH2B3, SMARCA4, SMIM29, SNRPC, SWAP70, TMEM116, UBA7, ZPR1

Column: mmc3.xlsx-table_S3_V2-Gene
Genes (70): ACAD10, ACTR3C, AGER, AGPAT1, ALDH2, AP1G1, APEH, ARHGAP42, ATG9B, BLTP3A, C12orf43, CAMK1D, CAPN7, CDKN2A, CDKN2B, CFAP299, COBLL1, DHODH, DHX38, EGFL8, EML2, ERP29, GMPPB, GOSR2, GPX1, HEXIM1, HP, HPR, ILRUN, INKA1, IPO9, KANK2, KCNH2, LDLR, LMOD1, LPA, LPL, LRRC37A2, MAD1L1, MAPKAPK5, MON1A, MSL2, MST1, MST1R, NAA25, NAV1, NMT1, NOTCH4, NPEPPS, NUDT5, PBX2, PCCB, PDGFC, PPT2, RBM6, RFT1, RNF123, RNF34, RNF5, RPRML, SBF2, SH2B3, SMARCA4, SMIM29, SNRPC, SWAP70, TMEM116, TXNL4B, UBA7, ZPR1
